Paper: PMC7131892 (part 103 of 222)
Gene lists read by software from the paper's tables and supplementary files (Rummagene). Names were converted to human gene symbols, whatever the organism studied; row order is not kept.

Column: NIHMS1554664-supplement-Sup_DataSet_4.xlsx-GO_SCZ_FB-Unnamed_19
Genes (221): AARS1, ABCC9, ABCD2, ADAM17, ADORA1, ADRA1A, AGBL4, AGO1, AGO2, AGO3, AGT, AHSA1, ALDH1L1, ANK3, AP1B1, ARSA, ASCL1, ASTN1, ATG5, ATP2B1, ATP2B2, ATXN7L3, B4GALT1, B4GALT2, BAG5, BAX, BDNF, BLOC1S6, CAMK2B, CAPZB, CBX1, CCDC62, CCL19, CCT2, CCT4, CDC37, CDC42, CDIPT, CENPM, CEP89, CHRNB2, CKAP2, CKAP5, CKB, CLASP1, CLSPN, CNOT2, CNOT6, COA8, CORO1A, CRKL, CRY1, CRY2, CTNNA1, CUL9, DERL2, DLX2, DNAJC19, DRD2, DYSF, EDN1, EFNA4, EGFR, EIF2AK2, EIF3D, EIF4B, ELOVL5, ELP5, EP300, EPCAM, ERCC2, ERCC8, ERI1, FBXW11, FGF10, FGF8, FXR1, FYN, GABRA2, GABRA4, GABRB3, GABRG1, GDNF, GLI3, GLUL, GOLPH3, GUCY2D, HESX1, HNRNPA1, HOMER3, HVCN1, IGF2BP2, IGSF9, IKBKB, IL6, INA, INPP5D, ISL1, KANSL3, KCNA1, KCNJ13, KIF1B, KIF20B, KIF3C, KLHL20, KNTC1, LIPF, LRP1, LRP2, MAPK10, MARK2, MAX, MCL1, MED24, MEIOB, MMP2, MNAT1, MTMR4, MXD1, MYOT, NAA16, NDRG4, NDUFB2, NEDD4, NNAT, NOD2, NOX3, NPHP3, NPHP4, NR1H2, NRG1, NSF, OGFOD1, P2RX3, PARP3, PBX3, PEX6, PFDN4, PGLYRP3, PIAS1, PIGB, PLCB2, PPIE, PPP1R3B, PPP2R5D, PRKAR2A, PRKCH, PRTFDC1, PTK2B, PTPRO, QKI, RAB10, RALBP1, RAPSN, RFX2, RHOA, RIMS1, RIOK2, RNF139, RNF19A, RORA, RPH3A, S100A8, SARDH, SAV1, SEMA6D, SH3BP2, SHANK1, SIDT1, SIRT4, SLC12A2, SLC20A2, SLC45A3, SLC8A1, SLC8A3, SLC9A1, SOX2, SRI, STAG1, STAP1, STOML2, STRA6, STX1A, STYK1, SYF2, SYNE2, TACR2, TARS2, TDG, TENM2, TESK1, TGFBR2, TIAM1, TMC2, TNC, TNFRSF1A, TNK2, TNPO3, TPX2, TRAK2, TREM2, TRPS1, TRPV4, TTLL1, TUBGCP2, TUBGCP4, UBE2B, UFD1, UGGT2, USP36, UTP25, VEGFA, VPS33A, VPS35, XBP1, XPNPEP3, XRCC3, YKT6, YWHAE, ZFYVE9, ZW10

Column: NIHMS1554664-supplement-Sup_DataSet_4.xlsx-GO_SCZ_FB-Unnamed_20
Genes (220): ABCA7, ACOX1, ACP3, ACTN1, ACTN2, AGO2, AGO3, AP1G1, APPBP2, ARHGEF5, ASH2L, ATRN, AXIN1, BAG5, BBC3, BBS4, BCL2L12, BID, BSN, CACNA1I, CACYBP, CASQ1, CBFB, CD40, CDH20, CDK5, CHD8, CHRNA3, CHRNA4, CHRNA5, CHRNB2, CIC, CLCN3, COL1A1, COMT, COPS6, CROCC, CTDNEP1, CTNNA1, DAG1, DAZL, DGCR8, DLD, DLX2, DMGDH, DNAI4, DNAJA3, DNAJB8, DOCK3, DRD3, DSP, DYNC1I2, DYNLL1, EFNA2, EFNA4-EFNA3, EIF5, EPB41, EPHA4, ERCC8, EXOSC10, EXOSC3, EXOSC8, EYA2, F7, FARS2, FBN2, FGF10, FGF20, FGF22, FRY, GABARAPL2, GABRB1, GABRG2, GATA2, GCLM, GNB1, GOLGA7, GOSR2, GPM6A, GPR156, GPS2, GREM1, GRIA1, GRIK3, HEATR1, HECW2, HIF1A, HIPK2, HNRNPD, HSD17B4, HSPD1, HTR2B, ID4, IGF2BP2, IL11, IL33, IRX1, ITCH, ITGA6, KCNA1, KCNQ4, KIF20B, KIF22, LATS1, LZTS1, MAEA, MAN2A2, MAPK1, MAPK3, MARVELD3, MAT1A, MDK, MED13, METAP1D, MLXIPL, MRE11, MTAP, MTHFD1, MTMR3, MTPAP, NCBP2, NCBP3, NCSTN, NDUFS8, NEDD4L, NETO1, NLGN1, NMUR2, NOD2, NRCAM, NRDE2, NRG1, NRGN, NSUN3, NUCLEOLIN, NUSAP1, OAS3, OBSL1, OSBPL3, PAX2, PCBP4, PCK1, PDE1A, PDE4B, PFDN4, PHF12, PICALM, PITX3, PLD1, PLEKHM2, PNLIPRP1, PPP1CC, PPP1R13B, PPP3CA, PRKCH, PRKCZ, PRMT1, PROX1, PRPF19, PTEN, PTPRR, PUM2, RBM26, RELA, RPL6, RPS6KB1, RRM2B, SATB2, SCFD1, SDK2, SEPTIN7, SETD1A, SEZ6, SH3RF1, SKI, SLC12A4, SLC24A3, SLC25A10, SLC25A3, SLC26A3, SLC46A1, SLC9A1, SMARCD1, SNRNP40, SNX17, SPAG4, SPDYA, SPOUT1, SRF, SRI, ST6GALNAC1, STOX1, STX10, STYK1, SUPT7L, SYT17, TAOK3, TBC1D1, TCP1, TENM2, TEX14, TMED2, TMEM230, TNK2, TRIP6, TRPC4, TRPV4, TTK, TUBG1, UCN, UGGT2, USP13, USP2, WDR3, WNT5A, XPNPEP3, XPR1, YKT6, ZAP70, ZIC2

Column: NIHMS1554664-supplement-Sup_DataSet_4.xlsx-GO_SCZ_FB-Unnamed_21
Genes (218): ABCC2, ABL1, ACVR2B, ADAT2, ADCY3, AGO1, AHCY, AHCYL2, ALDH1L2, ANKRD27, AP3D1, ARCN1, ARHGEF5, ASIC1, ATAD1, ATXN3, BAG4, BAHD1, BRAP, BRCA1, CACNA1C, CACNG2, CASP8, CDC20, CDC7, CEMIP, CENPT, CHD8, CHRM3, CHRM5, CHRNA3, CLDN18, CLEC16A, CNN2, CNOT1, CNOT2, CRTAM, CSRP3, CTNNA2, CTNS, DAG1, DCP2, DDHD2, DHPS, DLD, DNAH3, DNAJA3, DNAJC3, DNM2, DNMT3A, DPP3, EGF, EIF2AK1, EMC2, EML1, ENDOU, EVC, EVI5, EXOC1, EXOC2, EXOSC9, EZR, FCF1, FERMT2, FGFR1, FRYL, FSCN1, FURIN, GABRA5, GABRG3, GBA1, GDNF, GJA1, GLRB, GOLGA7B, GOSR1, GPS1, GRIA1, GRIK2, GRIN1, GSPT1, GSS, HCN2, HESX1, HYDIN, IFNA10, IFT57, IGSF9B, IRF3, IRX2, JAK2, KANSL1, KCNA1, KCNIP2, KDM4A, KIF14, KIF16B, KIF23, KIF2A, KLHL21, KLHL24, LIMA1, LIPN, LONP1, LPCAT2, MAP2K4, MAPK3, MAPK9, MAPKAPK5, MARS1, MEI1, MEN1, MKKS, MLIP, MMP9, MTERF4, NAA20, NABP2, NALCN, NAPA, NCAPH, NCBP3, NCK1, NDUFS7, NEBL, NETO1, NFATC2, NLRP2, NR1H4, NRP1, OAS2, OGA, P2RX3, PABPC4, PARD6A, PBX1, PDE4D, PHB1, PHETA2, PHF2, PKD2L2, PKP4, PLCB3, PLEK, PLTP, PNPLA7, POLD1, PPARG, PPARGC1A, PPP1CC, PPP1R9A, PPP6R3, PRDX6, PRKN, PRMT1, PTEN, PTK2B, PTPRF, PTPRN2, PTPRU, RAB11FIP3, RAB29, RANBP3, RARB, RBFOX1, RBP4, RBPJ, RELA, RFTN1, RHOA, RINT1, RNF8, ROGDI, RPGRIP1L, RPS6KA2, SCN1A, SCN5A, SEMA6A, SERPINF1, SIRT2, SLC9A8, SMO, SNAP23, SNX17, SNX19, SORBS1, SPAG4, SPARC, SPHK1, SPTBN1, SREBF1, SRR, ST6GALNAC2, TAF4, TCAP, TENT4B, TLR9, TNK2, TNKS, TNRC6B, TOPORS, TRIB2, TSG101, TUBGCP4, TXK, TXNL1, U2AF2, UPB1, USP13, USP33, VPS35, WDFY3, WDR18, WNT5A, XYLT2, ZEB1, ZNF148, ZP4

Column: NIHMS1554664-supplement-Sup_DataSet_4.xlsx-GO_SCZ_FB-Unnamed_22
Genes (206): ABCF2, ACACB, ACAP1, ACE, ACTB, ADAT1, AGO2, AGO3, AHCY, AKAP6, ANK2, ARFGEF2, ARHGEF7, ARL3, ASIP, ATF2, ATG7, ATP13A1, BET1, CDC37, CDK13, CDK5R1, CEP290, CHD7, CHI3L1, CKB, CNMD, CNOT6, CNR1, COL11A1, COMT, COPS9, CPS1, CSNK1D, CTNNA2, DDB2, DGCR8, DHX30, DLG1, DNAH11, DOP1A, DPCD, DYNC1I1, EDN1, EFS, EIF2AK2, EIF3E, ENO1, ENY2, EP300, EPPIN, ERCC1, FANCI, FAS, FKBP1B, FTL, GABRA5, GCH1, GCLM, GLI2, GNB1, GREM1, GRIN1, GSDMD, GSX2, HARS1, HAT1, HECTD1, HIPK1, HIPK2, HMBOX1, HMGCR, HNRNPC, HTR7, IFNA2, IKBKB, INPP5J, IRX3, ITGB5, JAZF1, KCNQ4, KIF26A, KIF3A, KLK5, LAMTOR1, LIMCH1, LIPK, LMAN1, LRRK2, LSM7, LTK, LXN, MAIP1, MAP2K4, MAP6D1, MAPK1, MAPK3, MAPK9, MAPT, MAT2A, MEF2C, MEIOC, MGAT4A, MOV10, MYH8, MYO15A, MZT1, NCALD, NCOA7, NDUFB7, NEDD4, NEK6, NLGN1, NOG, NRP1, NSF, NSFL1C, OAZ1, OGDH, P2RX4, PALM, PARD3, PCDHB2, PDE5A, PENK, PEX5, PIK3C3, PLA2G10, PLEK, PLEKHA2, PLPP5, POT1, PPP2R2A, PRKAB1, PRKCD, PRLH, PSEN1, PTK2B, PTP4A3, PTPN23, PTPN6, PTPRM, PYCR2, RAB11FIP5, RAB4A, RAPGEF3, RBFOX1, RELN, RFFL, RHOA, RHOQ, RNF111, RNF125, RNF8, ROBO1, RPGRIP1L, RPS6KA1, RPTOR, RUVBL1, SDHB, SEC22C, SENP1, SETD1A, SHANK1, SIRT2, SLC35H1, SLC8A3, SLK, SMO, SNRNP70, SP100, SPI1, SRMS, SRPK1, STIL, STRN, STX2, SUMO1, SUPT16H, SV2A, TDP2, TEX10, TMBIM6, TNFSF13B, TNKS, TNNI3K, TNPO3, TOM1L2, TOX3, TRAF6, TRIM13, TRIO, TRMT9B, TRPV4, TTC17, TTL, UBE2K, USP28, UTP20, WBP2, WDR91, WNT2B, WNT5A, XBP1, XRCC3, ZFYVE1

Column: NIHMS1554664-supplement-Sup_DataSet_4.xlsx-GO_SCZ_FB-Unnamed_23
Genes (200): AAAS, ABL1, ACE, ACTB, ACTR8, ACVR2B, ADGRB1, AGO4, AJUBA, AKAP7, ALDH1A3, ALDH1L1, ANKRD27, ARHGEF2, ATP6V0A1, ATP6V1D, ATXN1, BAIAP2, BASP1, BNIP1, BTBD1, CACNA1C, CASP8, CASR, CATSPERZ, CDADC1, CDC20, CDC37, CDK5, CDK5R2, CEP55, CHRNB4, CIRBP, CKAP5, CNN2, CNOT1, CPAP, CROCC, CTTN, CUL4A, CYB5R3, CYLD, DAZL, DLG1, DNAI3, DNAJB6, DRD2, DTL, EDN1, EIF3B, ELMO3, ENO1, ENY2, EPC1, EPHB6, EPS15, ERBB3, ETV6, FARSB, FBXO31, FGF20, FGF21, FGF8, FKBP8, FRMPD2, GABRG2, GAL, GAPDHS, GCDH, GLRX2, GNB1, GOLGA3, GRIA1, GRIN1, GSDME, GSX2, GUCA1A, GUCY1A2, HES5, HIF1A, HMGA2, IFNA7, IFT172, IHH, IL7, ING3, INPP5F, ITSN1, KCNJ11, KDR, KIF3C, KLK6, KNTC1, LGR4, LIAS, LIN7B, LLGL2, LRP8, LSM4, MACF1, MAP2K4, MAPK8IP1, MEF2C, MKKS, MLC1, MPHOSPH10, MTHFR, MYBPH, MYH7, MYL9, MYO9A, NCKAP1L, NETO2, NLGN1, NMUR2, NOG, NOP10, NOP53, NR1H4, NRXN1, NTSR1, NUCKS1, ODAD2, OPRK1, PACSIN2, PCDHB3, PCNA, PDF, PELP1, PICALM, PIK3C3, PLA2G3, PLAT, POLB, POLDIP3, POLR1A, PPIL2, PPM1F, PREX2, PRKCE, PRKCZ, PSEN1, PSENEN, PSME4, PTK2B, PTPRF, PUM1, QARS1, RAD1, RAP1GAP, RFFL, ROR2, RPA2, S100A9, SCARB1, SEMA5B, SGK1, SHH, SIRT2, SKI, SLC12A4, SLC27A2, SLC8A2, SLC9B2, SORL1, SPRY2, SREBF1, SSH1, ST6GAL1, STRN, STX1A, STXBP3, SYT10, TAOK2, TERF1, TERF2, TF, TLR9, TM6SF1, TMC1, TNFRSF1B, TNN, TRAF1, TRAF6, TRIM28, TRMT11, TTBK2, TTLL5, TTPA, TUBGCP6, TULP3, TYR, UNC13B, UNC13D, USP13, WDR3, WDR81, WNT5A, XPO1, YWHAE

Column: NIHMS1554664-supplement-Sup_DataSet_4.xlsx-GO_SCZ_FB-Unnamed_24
Genes (196): AADAT, ABCA1, ABCC2, ACER3, ACO1, ADCY8, ADRA2A, AGO3, AGO4, AKAP6, ANK3, ARHGEF10L, ARTN, ATG13, ATM, ATP2B2, BABAM2, BAG1, BBS7, BCLAF1, BTBD18, CACNG2, CASQ2, CAV2, CCDC14, CDC37L1, CDK5R1, CENPA, CHCHD4, CIRBP, CITED2, CLASP2, CLINT1, CNN2, COP1, CTBP1, CYLD, DHFR2, DHODH, DLG1, DMC1, DNAH11, DNAH5, DNAJB6, DRD2, DYNLL1, DYRK2, EIF2B4, EIF4H, EMG1, EPB41L3, ERCC8, EXOC4, EXOC8, EXOSC2, EXOSC9, EZR, FAIM2, FARSA, FGF10, FKBP1B, FZD3, GLI3, GNB1, GRB2, GRIN1, GRIN2A, H3-3B, HES5, HIPK1, HIPK2, HOOK3, HOXB7, HVCN1, IFNA14, IFT25, IL4, INO80C, INPP5B, INVS, ITCH, ITPR2, JMJD6, KAT2B, KCNJ13, KCNS1, KIF20B, KITLG, KTN1, LGMN, MAP2K4, MAP3K12, MAU2, MBD3, MCL1, MEF2C, METTL16, MIOX, MRAP, MTHFD1, MTHFD1L, MTMR2, MYH11, MYLK2, MYO3A, NAT10, NAV3, NCKAP1, NDRG4, NDUFB4, NEK4, NFASC, NOS1, NRXN1, NSF, NUP133, OASL, OLIG2, P2RX3, P2RX4, PACSIN2, PAM, PAOX, PCDHB5, PENK, PEX10, PHPT1, PICALM, PIH1D1, PITPNM2, PPP3R1, PSEN1, PSMC4, PTEN, PTGS2, PTK2B, PTPRC, RAB10, RAB5A, RBX1, RELN, RERG, RFTN2, RPS6KA2, RPS6KB1, RUVBL2, SEH1L, SF3A1, SH3PXD2A, SHISA9, SIPA1L3, SIRT1, SIRT2, SLC22A17, SLC35C1, SLC35H1, SLC39A14, SLF2, SMARCD3, SMG1, SMG7, SMO, SRI, STAT1, STX1B, STXBP3, SUFU, SYNE1, SYNGR1, TCF3, TEC, TGFBR2, THUMPD1, TIE1, TMEM184A, TNFRSF4, TRIB3, TRPM3, TSKU, UBXN2B, UFD1, USP22, USP40, VAMP4, VIL1, VPS33A, VRK1, WASL, WDR1, WDR73, YKT6, ZC3H7B, ZFYVE21, ZMIZ2, ZNF106, ZNF346

Column: NIHMS1554664-supplement-Sup_DataSet_4.xlsx-GO_SCZ_FB-Unnamed_25
Genes (183): ABL1, ACACB, ACHE, ACIN1, ACOX1, ADD2, ADIPOQ, AKAP6, ARAP1, ARC, ARHGAP15, ARHGEF5, ARID1A, ARRB1, BAG4, BAHD1, BBS4, BLK, CDK5R1, CDK5RAP1, CFHR2, CHEK1, CHKA, CHRNB4, CLN3, CLTA, CNOT1, CSMD1, CTNNA2, CTSC, CYLD, DAB2, DDHD2, DHX9, DLK1, DNAI2, DNAJC4, DNM1, DNM2, DSTYK, EED, EIF3A, EP300, EPC2, EPS15, ERBB4, ERLEC1, EXOC1, FBN1, FGFR3, FOLR1, FOXO3, GALNT3, GCLM, GFI1, GJA1, GLI2, GMPR2, GNA11, GNAO1, GOSR2, GPR27, GRIK5, GRPEL1, HDAC1, HIF1A, HMGA2, HMOX1, HNRNPA1, HPS1, IFIT2, IFNA13, IFT27, IGLL1, IL5, IMPDH1, ING3, ITGA8, KCNIP2, KCNMA1, KCNQ4, KCNS1, KIF3A, KLHL21, KNTC1, LAG3, LLGL1, MAIP1, MAP2K4, MAPK3, MARK2, MLC1, MOCS1, MYBPC2, MYBPC3, MYLK3, MYO9B, NCOA3, NDEL1, NEURL1, NGDN, NPR2, OPN3, OTUB2, OXR1, PAX5, PCDHB4, PCDHB6, PDCD6IP, PEX16, PFN1, PIGS, PLCG1, POLB, POLK, PPARGC1A, PPP1R12B, PPP3CA, PPP3CC, PRKCQ, PRKCZ, PSEN1, PTBP2, PTK7, PTPRN, PUM1, QDPR, RAB21, REEP1, RHOA, RNF14, RNF24, RPTOR, RRP15, RTRAF, RUNX1T1, SATB1, SENP2, SERPINE2, SHMT2, SIRT2, SKIC8, SLC12A5, SLC17A8, SLC1A6, SLC25A24, SLC7A6, SLC8A3, SMPD3, SNAP23, SNAP29, SNRPD3, SNTB2, SNX10, SP100, SRI, STAT6, STAU1, STX12, TAOK2, TARS3, THOC5, THRA, TIGAR, TRIO, TRPV4, TSC2, TTBK2, TTLL1, TUBA3D, UBA2, UBTF, UNC13A, UNC13B, UNCX, URI1, VPS4A, WDR6, WRN, YTHDC2, YWHAE, ZFP36, ZNF365

Column: NIHMS1554664-supplement-Sup_DataSet_4.xlsx-GO_SCZ_FB-Unnamed_26
Genes (183): AACS, ABL2, ACE, ACTB, ACTN2, ADCY9, AGO4, AIFM2, AKAP9, ALDH1A3, ALDH4A1, ALKBH5, ARG1, ARMC7, ATF4, ATP8B3, AXIN1, BAG4, BASP1, BAX, BCL6, BFAR, BRINP1, CACNA1A, CACNA1D, CALD1, CCNB1IP1, CCT7, CDC42, CDC73, CELF4, CHPF2, CHRNB2, CHRNB4, CIAO3, CLK2, CPEB3, CRK, CSNK1D, DCAF16, DLG1, DNAJC5, DNAL4, DNHD1, DNM1, DYNC1I2, DYNLT2B, EEF2K, ELP1, ERCC2, ERLEC1, ESRRA, EXOC4, EXOSC2, EZR, F2, FGF10, FIG4, FKBP1B, FRMD4B, FSCN1, FYB1, GATA4, GIT1, GNAO1, GOLGA2, GOSR1, GRIN2A, GRIN2B, GSTP1, HEG1, HES5, HIF1A, HRH3, HSPA8, HTR2B, IDE, IFNA4, IFNA6, IMPACT, KCNC1, KIAA0586, KIF16B, KIF1B, KIF2A, LAT, LEF1, LIMK1, LIN7B, LRP1, LRRK2, MAPK3, MAPK7, MARS2, MBD3, MLEC, MTMR2, NAGPA, NAV3, NCBP3, NDUFA6, NEDD4, NGFR, NME5, NRP1, NT5C3B, NUAK1, NUSAP1, ODC1, OPRD1, P2RX3, PCDHB7, PDE4B, PDE6C, PDPK1, PEX19, PEX6, PIK3R2, PITPNM2, POLD1, POMGNT1, PPAT, PPCS, PPP3CA, PRDX3, PRKCZ, PRMT5, PROX1, PSME1, PTCH1, PTK2B, PTPRC, RAP1GAP, RBBP5, RC3H1, RHOA, ROCK1, RPL6, RTRAF, SALL2, SATB2, SCRIB, SENP3, SETDB1, SHLD2, SIKE1, SLC1A5, SLC26A8, SLC27A5, SLC30A9, SLC8A3, SLC9B1, SNAP25, SNAPIN, SNF8, SNU13, SP100, SP3, SPPL3, SRA1, SRF, SSH1, ST20-MTHFS, STK11, SYT10, TAOK2, TMED2, TNFRSF1A, TPM1, TRIM9, UBAP2L, UBE2D1, UPF3A, USP22, USP48, USP8, UTP3, VAMP8, VPS4A, VTI1B, YWHAE, ZMPSTE24, ZNF365

Column: NIHMS1554664-supplement-Sup_DataSet_4.xlsx-GO_SCZ_FB-Unnamed_27
Genes (177): ABCC3, ABTB2, ACTB, ALDH1A3, AMBRA1, ARL6, ARPC3, ARPP19, ATAD2, ATP9A, ATXN1, B4GALT1, BABAM2, BAZ2A, BBS4, BUD23, C1QTNF3, CACNA1A, CACNA1B, CAPN3, CAPRIN1, CAPZB, CBX3, CCDC6, CCL21, CCR6, CDH5, CDKN1B, CENPA, CENPL, CHRNA2, CHRNA3, CHRNA4, CTNNA1, CYB5R4, DCTN1, DECR1, DIS3L2, DISC1, DMPK, DNAH2, DNAJC19, DNAJC4, DNM2, DPYSL2, E2F6, EEA1, EGFR, EIF3B, EPB41L3, ERO1B, ESRP2, ETFDH, EZR, FGF22, FKBP1A, FKBP1B, FZD2, GPAM, GPI, GSK3B, HDAC4, HIP1, HMGA2, IFNA8, IFT172, IFT52, IGSF9, INPP5D, ISL1, ITGA8, ITPKC, JAK2, KCNC1, KCNJ3, KIF13A, KIF14, KIF3A, KLHL20, KLRF2, KMT2A, KYNU, LAMA5, LETM2, LMTK2, LRRK2, MAPRE3, MARCHF1, MARK3, MAVS, MCM2, MED1, MRI1, MRPL44, MSH6, MSI1, MUTYH, MYH9, MYOM3, NAV3, NCK1, NCKIPSD, NPPC, NRP1, NTSR1, NUBP1, NUDC, NUP50, P2RX7, PAICS, PANX1, PARN, PARP1, PCDHB15, PCK1, PDE1B, PFDN1, PITPNM3, POLB, POLE3, PUM1, RAB35, RAB8B, REC8, RFWD3, RFX2, RHOA, RIMS1, RNF126, ROCK2, ROGDI, RPL19, RPL3, RPTOR, SEC22A, SHANK3, SHISA6, SLC1A1, SLC6A17, SLITRK6, SNAP23, SNAP25, SNORC, SPARC, SPHK1, SREBF1, SREBF2, SST, STX2, TARBP2, TBC1D32, TBL2, TMEM161A, TMX3, TOE1, TP53BP1, TRAPPC3, TRIM24, TUBGCP4, UBR5, UBXN2B, UMPS, VEGFA, VPS35, VTI1B, WDR1, WDR36, XRCC6, XRN2, XYLT1, YJU2, YTHDF2, YWHAB, YWHAE, ZNF106, ZNF638, ZW10

Column: NIHMS1554664-supplement-Sup_DataSet_4.xlsx-GO_SCZ_FB-Unnamed_28
Genes (173): AAAS, AAMDC, ABCB9, ACHE, ACTL6B, ACTN4, ACTR3, ADAMTS2, ADGRF5, AKTIP, ALG9, ALKBH5, AP1B1, APTX, ARHGEF5, ASS1, ATF4, ATP1B2, BABAM2, BAX, BCL2L12, BLM, BMP8A, BNIP1, BTRC, CACNB2, CAPN3, CCT7, CENPK, CKB, CNTNAP1, COA8, CPAP, CSF3, CSNK2A2, DCAF1, DCP1B, DGUOK, DNAH14, DNAJA1, DNM2, DPH1, DPP6, DRC9, EED, EGFR, EGR1, EHD4, ELFN1, ERGIC2, FECH, FER, FGF9, FOLR1, FOXO3, GATAD2A, GDI2, GIP, GJC1, GLI2, GOLGA3, GRK3, GSR, GUCY1A1, H3-3A, HDAC4, HELB, HMOX2, HSPE1, HTR2A, HYAL2, IFT56, IMP4, IRAK3, ISCU, JOSD1, KALRN, KCNIP2, KCNS1, KIF20B, KIF3B, KLF1, KRT18, LARP4B, LBX1, LMAN2L, LNX1, LPXN, LTBP3, MAPK1, MAPKAP1, MARK1, MARK2, MAT2B, MAVS, METTL21C, MGA, MTHFR, MYO3B, MYO5C, MZT1, NAF1, NCK1, NEBL, NEFH, NEURL1, NOP53, NPHP3, NR4A3, PAK5, PAN2, PARK7, PCDH17, PEPD, PEX11A, PHACTR4, PIAS1, PIK3R2, PLEK2, POMC, POTEE, PRKCZ, PRKN, PRMT5, PSEN1, PTGDR2, PTGES3, PTK2B, RAB3B, RC3H1, RERE, RHOB, RNF40, RPGRIP1, RPH3A, SART3, SBF1, SCN5A, SCTR, SEPTIN7, SHANK3, SHB, SHLD2, SLC32A1, SLC8A1, SNPH, SNX27, SPO11, SPTLC1, SREBF2, STK17B, STX16, STX2, SYNCRIP, SYT5, TAF5, TLN1, TMEM87A, TNS1, TOR1A, TPM3, TRAF3, TRIM8, TRNT1, TRPC7, TRPV4, TULP1, TXK, VPS35, VPS45, WASHC2A, WDR81, XPO1

Column: NIHMS1554664-supplement-Sup_DataSet_4.xlsx-GO_SCZ_FB-Unnamed_29
Genes (163): ABCD2, ACO2, ACVR1C, ADCY1, ADRA1A, AGO3, ANK3, APBA1, ARHGAP28, ARHGEF2, ASNS, ATP6V0A4, BAG5, BAZ2A, BAZ2B, BBS7, CAB39, CAMK2B, CBL, CCL21, CCT6A, CDC42, CHRNA3, CLU, CNOT8, CNTN2, CTSS, CXCL12, CYLD, DHDH, DHFR2, DISC1, DONSON, DPH6, DYNC2H1, DYRK2, EIF2AK1, EPB41L2, EPHA4, EXOSC5, EXOSC7, FBXW11, FKBP1A, FSCN1, FSCN3, GATA3, GCKR, GOLGA3, GOLPH3L, GRAP, GRID2, H2AZ1, HAMP, HCK, HDAC4, HECW2, HELZ2, HNRNPA1, HYAL2, IFNA16, IGLL1, IGSF9B, IREB2, ISG20, ITGA6, JSRP1, KCNH3, KCTD13, KIF16B, KIF23, KLC3, LDLR, LGMN, MAP2K7, MAPK1, MAPK9, MARK1, MCHR1, MDN1, MGRN1, MLPH, MMS19, MSH4, MT3, MTMR3, MUL1, MYH7B, MYO1C, NDE1, NDRG4, NEURL1, NRCAM, NRN1, NRP1, NT5DC2, NUCKS1, NUP133, NUP188, NUP50, OBSCN, OSBPL8, OVOL1, P2RX2, PCDHB8, PDCL3, PDE4D, PDPK1, PEBP1, PFN2, PLA2G3, PNPT1, POLD3, PPARG, PPP1R16B, PTK2B, RAB6A, RAG1, RASIP1, RC3H1, RCOR2, RILP, RNF19A, RNF43, ROPN1B, RP1, RPA1, RPS6KB1, RUVBL1, RWDD1, SAMD15, SEC14L2, SEMG2, SLC16A10, SLC30A1, SMARCA4, SMG5, SMO, SNAP25, SNRNP70, SNX4, SPPL3, SPTBN5, SRF, SRM, STEAP3, STX4, STXBP1, SULF2, TADA1, TAF6, TARBP2, TRA2B, TRIB2, TRIM6, TRPV4, TTBK1, USP33, USP6, UTP23, VCAN, WNT5A, YWHAE, ZDHHC2

Column: NIHMS1554664-supplement-Sup_DataSet_4.xlsx-GO_SCZ_FB-Unnamed_30
Genes (164): AAAS, ACE, ACER1, ACTB, ADAM2, AGMAT, ALG6, ANK2, ARIH2, ARL2, ARPC3, ATP2A2, ATP2B4, ATP5IF1, BRPF1, BRSK1, CAD, CASQ1, CAV2, CCDC62, CCNK, CDK5, CDK5RAP3, CHFR, CHRNA2, CLASP1, CLTC, CNOT6L, CTNS, CTSZ, DERL2, DHX9, DLG4, DNAH1, DNAH11, DNAH17, DNAJB9, DNM1, DNMBP, EFNB2, EIF5, ELAVL2, ELL3, EPB41L3, EXOSC5, EZR, F11, FAM76B, FBXW7, FCGR2B, FGFR1, FOXN4, GALNTL5, GLUL, GMIP, GOLGA4, HAX1, HES5, HIF1A, HIP1R, HMBOX1, HOXB6, HSPA9, HSPE1, IFT57, IGSF9B, IL21, INPP5D, IPO11, IRF1, ITCH, ITGA6, JADE1, KCNC1, KCNN2, KDF1, KIF3C, KMT2D, LAPTM5, LARGE1, LRRK2, LSM6, MAP4K4, MAPK3, MAPK8IP3, MAPKAP1, MED17, NCAPD3, NCBP1, NDUFC1, NEDD4, NEURL1, NKX2-2, NLK, NPR1, NPY, NT5C3A, NUCB2, OTOF, P2RX7, PACSIN2, PALM, PARD3, PARK7, PCDHB10, PDCD11, PIGU, PIK3CB, PIPOX, PLEKHJ1, POC1A, PPARG, PPARGC1B, PPP2R5B, PRKCSH, PRMT1, PTGS2, PTPN6, PXMP2, RAB29, RABEPK, RANBP1, RBM24, RBPJ, RFTN2, RNF31, RPGRIP1L, RPS6KB1, RSAD1, SATB1, SATB2, SCN9A, SEC23A, SIX4, SLC2A4, SLC6A4, SLC9A2, SLC9A5, SLF1, SNAP23, SORBS2, SPACA3, SPARC, SPTLC2, STRIP1, STX11, SULF2, SYT17, TAF7, TEP1, TFR2, TGFB1, TP73, TRIM37, TRPA1, TTK, VAMP4, VASH1, WASHC5, WDR81, YIPF1, ZBTB1, ZBTB48, ZDHHC21

Column: NIHMS1554664-supplement-Sup_DataSet_4.xlsx-GO_SCZ_FB-Unnamed_31
Genes (157): ABRAXAS1, ACVR2B, ADCY5, AMD1, ANK3, ARIH2, ASH2L, ASNS, BBS4, BRIP1, C1QBP, CBL, CCNK, CELF4, CHEK2, CHMP2A, CHN1, CLASP1, CNOT12, CNOT2, CPEB4, CRB1, CRIPT, CSF3, DAB2IP, DCAF13, DDX1, DDX20, DDX21, DDX5, DERL2, DERL3, DICER1, DLG4, DNAJB1, DPP6, DYNC1H1, FGF20, FKBP1B, FLT3LG, GBA1, GBF1, GLI2, GLUL, GRB10, HCN4, HDAC9, HEBP2, HEXB, HMGCR, HPN, HTR2A, HUS1, HVCN1, IL11, ILF2, IMPDH2, IRF3, ITPR2, JADE1, JAK1, JAK2, KCTD2, KEAP1, KHDRBS2, KIF3B, KLHL20, KMO, LEPR, LGMN, MAPRE3, MEF2C, MIP, MLC1, MT3, MTHFS, MYH1, MYO1D, NCSTN, NDUFS8, NEURL1, NEUROD2, NOS1, NUMB, NUP188, ORC1, OSBPL3, P2RX3, P2RX7, PATL1, PCDHB14, PDE4D, PFDN1, PIK3R2, PLA2G10, PLEKHJ1, PLK1, PLTP, PNPT1, PNRC1, POLDIP3, POLG, PRPF6, PSD, PSEN1, PSMC3IP, PSME3, PTK7, PTN, PTP4A3, PYCR1, RAB13, RAB38, RANBP2, RFFL, RGS17, RGS2, RHAG, RIF1, RNF40, RUVBL2, SEC22C, SEPTIN4, SFRP1, SFXN3, SIN3A, SLC8A1, SMARCA4, SMDT1, SNCA, SNX21, SOX6, SPAG5, SRI, SSH1, STX12, STX6, SYT11, SYTL2, TACR1, TBC1D17, TBC1D2, TEN1, TERF1, TESC, TIRAP, TNN, TP63, TRA2B, TSG101, TTC8, TTN, UBAP2L, UBE4A, USP14, YEATS2, ZDHHC20

Column: NIHMS1554664-supplement-Sup_DataSet_4.xlsx-GO_SCZ_FB-Unnamed_32
Genes (161): ACHE, ACVR1, ADCY3, ADCY6, AKAP6, AMPH, ANK2, ARCN1, ARSB, ASH1L, ASIP, ATM, ATP6V0A2, BCL2, BORCS7, C2CD3, CACNA1S, CAMSAP3, CAPN15, CAPN3, CCDC40, CCIN, CHD1L, CHD3, CHEK1, CIT, CLIP3, CLP1, CLU, CNGB1, CNTN4, CNTNAP1, CNTROB, CSNK1A1, CXCL12, CYLD, DCDC2, DCP1B, DHX29, DLG4, DNA2, DNAH1, DNAH10, DNAJB5, DPYSL2, DUSP26, EDN1, EIF3E, EIF4G1, EMX1, EPB41L3, EPHA6, EPHB2, EXOC6, FANCL, FEZF1, FGF21, FGF9, FMNL2, FPGS, FXR1, GAB1, GCK, GOSR1, H3-3B, HNRNPD, HPX, HSPD1, IFI6, IKBKB, ITPR2, KCNA10, KCNK4, KCNQ4, LAMP3, LIN28B, LRP6, LTK, MAP3K20, MAP6D1, MAPK14, MAPK9, MAVS, MCCC2, MCRS1, MEAF6, MEGF8, MFNG, MOCS1, MPC1, MYBPC2, MYL3, MYOM1, NCKAP1, NCOA1, NNT, NOL6, NR0B2, NSD1, NUDT7, P2RX7, PACSIN2, PARN, PAX2, PCDHB12, PDE1B, PEX26, PIAS2, PICALM, PIK3CG, PITPNM2, PKDCC, PLCG1, PLK1, POLR2G, PPARG, PPM1D, PPP1CC, PPP3CB, PRKAR2A, PRODH2, PTPN23, PTPN5, QKI, RAB17, RANBP1, RBMS3, RGS4, RIN3, RP1, RPS13, SCAP, SCN5A, SDCBP2, SEMA3A, SEPTIN4, SIRT1, SLC11A2, SLC22A2, SMARCAL1, SMARCD3, SPRY2, SREBF1, SRF, STIMATE-MUSTN1, STX17, SUMO2, SYDE2, SYK, SYNDIG1, SYT6, TERF2, THOC5, TNFRSF13C, TNKS, TREM2, TUT7, VAMP8, VPS18, ZNRF3, ZW10

Column: NIHMS1554664-supplement-Sup_DataSet_4.xlsx-GO_SCZ_FB-Unnamed_33
Genes (158): ACOT8, ACVR2A, ADH5, AGO4, APOBEC1, ARFGAP1, ARL13B, ARSA, ATP11A, AVL9, BEND3, BIN1, BLM, BLOC1S6, CALB1, CAMK2A, CASP8, CCT4, CCT8, CD46, CDHR3, CDKAL1, CHRNB2, CNOT6L, CPB2, DCTN6, DDX25, DGAT2, DIS3, DNAJA3, DNAJA4, DNM1, DPYSL2, DPYSL3, EDAR, EHD1, ENTR1, EPB41, ERCC2, EZR, FKBP8, FKBP9, GALNT1, GCH1, GREM1, GSTO1, HNF1A, HSP90AA1, HSP90AB1, IRF5, ISG20L2, ITPR2, KANK1, KCNC1, KCNJ11, KCNJ5, KCNN3, KCNS2, KIF16B, KIF20B, KIF21B, KLHL20, KLHL32, LACTB2, LRRK2, LSM3, MAP2, MBNL1, MDM2, MECOM, MED4, MEGF10, MEN1, MMP11, MOV10, MRTFA, MUS81, MUSTN1, MYBPC2, NCOR2, NEXN, NMUR2, NOTCH1, NPPA, NRP1, NT5C, NUCLEOLIN, ORC6, OSBPL8, P2RX7, PABPN1, PARP9, PCDHB2, PDCD6IP, PDS5B, PHACTR3, PHKG2, PKD2L1, PKD2L2, PLEKHA1, PMM1, POLDIP3, PPP1R9B, PPP3CA, PTEN, PTPN23, PTPN6, RAB11B, RAB34, RAD18, RAPGEF3, RASA3, RILP, RPL22, RPS7, SARDH, SDR16C5, SEC22A, SERPINC1, SF3A2, SIRT4, SKAP1, SLC11A2, SLC39A5, SLC8A2, SNAP25, SNCB, SNX4, SPHK2, SPTBN2, SRF, SYBU, SYNDIG1, TAF10, TBC1D10A, TBP, THOC1, THRAP3, TMEM38A, TNP1, TOM1L2, TP53I3, TRPM7, TRPV4, TTLL7, UBE2K, UBE3D, UNK, USP31, USP40, VAC14, VAMP1, VAV3, VIL1, VPS33A, VPS4A, WDR5, WNT5A

Column: NIHMS1554664-supplement-Sup_DataSet_4.xlsx-GO_SCZ_FB-Unnamed_34
Genes (150): AACS, ABHD17B, ADCY10, ALDOA, ANAPC7, ANKRD2, ANP32B, AP1S1, ARFRP1, ARHGDIB, ARRB1, ASIC2, ASNSD1, ATP2A3, ATXN7L3, BACC1, BBS1, BIRC5, BLM, BPNT2, BST2, CACNA1D, CAND1, CBLB, CBY1, CCT3, CDC7, CDIPT, CFL1, CHD5, CHP1, CNOT8, CNTNAP1, CRYBA1, DAB2IP, DBH, DCP2, DEAF1, DIS3L2, DLG4, DLST, DMPK, DNAI1, DNAJC10, DPH5, DRD2, EFNA2, EIF2B4, EIF3B, EPB41L1, EPB41L2, EPCAM, ERBB2, FBLN1, FGF2, GALNT16, GJA1, GNA13, HAGH, HNF1A, HSPD1, HSPE1, IFT56, IL5RA, IMP3, ING5, INSM1, JAK2, JAKMIP1, KCNJ8, KIF13A, KIF17, KIF22, KIF2A, KNTC1, LIPG, MMP2, MSH2, MSI2, MTMR3, MYH7B, MYO1B, NDUFS7, NGFR, NKX3-1, NOS1, NOS1AP, NRXN1, NRXN2, NT5M, NUDC, NUP50, PACSIN2, PARP1, PCBD2, PCDH8, PCDHB3, PDE2A, PLCL1, PPAT, PRIM2, PROX1, PSKH1, PTK2, PTN, PTPRN, PYCARD, RAB15, RACGAP1, RAE1, RANGAP1, RDH11, RGS16, RNF43, ROCK2, RPS6KB1, SENP1, SH3GL3, SLC1A3, SLC26A8, SLC39A5, SLC5A7, SNAP47, SNX27, SPOUT1, SRSF3, ST3GAL4, STRBP, STX10, STX16, SUPT16H, TARBP2, TBC1D1, TBC1D10A, TCF3, THBS1, THOC5, TIGAR, TNFSF13, TNRC18, TOX4, TRAP1, TREM1, TRIM29, TRPC4, UBE2B, VEGFA, VPS39, WBP11, WDR81

Column: NIHMS1554664-supplement-Sup_DataSet_4.xlsx-GO_SCZ_FB-Unnamed_35
Genes (149): ABCC9, ABL2, ADRA2A, AMD1, ANKMY2, ANKRD27, APOBEC3A, AQP1, AREL1, ASIC1, BBS7, BRDT, C1QTNF6, CCT2, CCT7, CDH11, CDK5, CECR2, CEP135, CLEC4A, CLSPN, COG4, COMT, CSF3, CTBP2, CTNNB1, CTSH, CTTNBP2NL, DCAF12, DDX20, DDX21, DIMT1, ECM1, EEA1, EHD1, EIF4H, EPHA7, EPHB1, EXOC6B, FGF20, FKBP1A, FOXO3, GABPA, GLG1, GOT2, GRAP2, GRB2, H3C13, HAUS4, HDAC5, HIF1A, HMBS, HSCB, HSPA9, HTR1A, IFNA7, ITCH, ITPR1, JAK2, KAT5, KCNK2, KCNN3, KDM2B, KDM5A, KEAP1, KIF14, KIF22, KIF4B, KIF5A, LARP4, LDB1, LMBRD1, LRP1, LSM1, LTO1, MAEA, MAP2K2, MAPK1, MARK1, MEF2C, MTMR9, MYH9, NCF2, NCOA2, NFKBIA, NGEF, NMUR2, NODAL, NOP58, NRP1, NTRK3, NUBPL, NUP188, OPRK1, P2RX4, PARD3, PARK7, PCDHB5, PCM1, PHACTR1, PITPNM1, PLAA, PLSCR4, PNLDC1, PRKAR1A, PRPF6, PSMC3, PSMC5, RAB11FIP5, RAMP3, RBM24, RCVRN, RERE, RHAG, RNF207, RNF8, RPL36, SACS, SLC25A17, SNAP25, SNX25, SORBS3, SQLE, ST3GAL6, STIL, STK11, STK17B, SYK, SYT5, SYTL2, TCP1, TGFBR2, TOB1, TP63, TPM4, TRIP11, TRPV1, TSPAN12, TTLL5, TTLL8, TTYH3, UBXN2B, UTP11, VAMP5, VTI1A, WASL, XAF1, XBP1, ZAP70

Column: NIHMS1554664-supplement-Sup_DataSet_4.xlsx-GO_SCZ_FB-Unnamed_36
Genes (148): ABL1, ACTR2, ANK3, APOH, ARF6, ATP13A2, BAG4, BCL6, BRD1, BRD4, BTBD18, C1QBP, CACNA1B, CACNA1C, CANX, CASP2, CCR6, CCT8, CDC45, CNR1, COMMD1, CRYZ, CTDP1, DAW1, DCLK3, DLG4, DMRTA2, DNAH7, DNAJB5, DNM2, DNMT3A, DPYSL2, DST, DUS2, EEA1, EGFR, ELFN1, EP300, EPM2A, ERBB4, EVI5, EXOSC10, EXOSC4, FAR2, FOXH1, GAB1, GAMT, GLE1, GLI3, GNB2, GRK3, GSTP1, H2AC20, HCN4, HIP1R, HIRA, HSP90AB1, IFNA14, ISYNA1, KAT6A, KCNA5, KIAA0319, LIN28A, LNPEP, LRP4, LRP8, LRRC38, MAN2A1, MAP2K4, MAP3K13, MAPK1, MGRN1, MOV10, MYBPC2, MYH3, MYL1, MYO15A, NAPA, NDUFS2, NEURL1, NOS1, NTSR1, NUTF2, OSBPL6, OXCT1, P2RX4, PABPN1, PALMD, PARK7, PATL1, PCDHB7, PDZRN3, PENK, PFN2, PIK3R3, PLEKHA4, PNKD, POFUT1, PPID, PSEN1, PTGS2, PTK2B, PTK7, QKI, RALB, RANGAP1, RB1, REXO4, RIT1, RPS6KB1, RSAD2, SDK1, SF3B4, SFRP1, SGSM3, SIL1, SKOR2, SKP1, SLC11A2, SLC37A4, SLC39A8, SLIRP, SMC6, SOS1, SRC, SRRT, SS18, STAT6, STRBP, STX11, STX5, SYT16, TADA2B, TAF12, TBL3, TMEM107, TNRC18, TP53INP2, TP73, TPGS1, TRADD, TRPV5, UIMC1, UNC119, VEGFA, VPS33A, VPS35L, WNT11

Column: NIHMS1554664-supplement-Sup_DataSet_4.xlsx-GO_SCZ_FB-Unnamed_37
Genes (141): AANAT, ACTR1B, AHSA1, AKAP6, AMFR, AP1B1, AP1G1, ASIC3, ATP6V1A, BAHD1, BBS10, BBS4, BBS5, BET1, C1QBP, CACNA1A, CALCA, CASP14, CATSPER2, CDC7, CDKL1, CHRM3, CMA1, CORO1A, CPLX2, CSK, DCAF6, DCP2, DDX6, DLG4, DNAI1, DNAJA4, DRD2, DST, DYNC2I2, EDC3, EPHB1, ESAM, EXO5, EXTL2, FBL, FES, FGFR3, FKBP1B, FXR1, GABRA5, GABRG2, GBA1, GCKR, GOLPH3, GSTO2, HDAC7, HOOK2, HSP90AA1, IFNA13, ITPKB, KCNH3, KHK, KIF20B, KIF3C, KRT19, LIN9, LRP1, LRP11, LRRC52, METTL14, MFHAS1, MKKS, MORF4L1, MSL2, MTSS2, MYH7, MYL2, NDUFA10, NDUFB3, NEFH, NFATC2, NGEF, NLGN1, NOC4L, NOCT, NOD2, NOP14, NOX4, NRDE2, NRP1, NTRK3, OASL, OPRD1, OTUB2, P2RX7, PACRG, PATL1, PAX4, PCDHB2, PFDN5, PIK3R2, PKD2L1, PLEK, POLR2G, PPIE, PRKAG2, PRKCD, PSEN1, PYCARD, RAB35, RAD18, RAE1, RANGAP1, RBM15, RCOR1, RIPK1, RNF2, RPL5, SCAP, SCRIB, SIRT1, SLC24A1, SLC39A5, SLC8A3, SMARCAD1, SMYD2, SP140, SRF, SRI, ST8SIA5, STAT1, STEAP4, STK4, STX3, STX6, TCIRG1, TOM1L1, UBA3, UNK, VAC14, VAMP8, WIPF1, WNT11, YRDC, ZNF366

Column: NIHMS1554664-supplement-Sup_DataSet_4.xlsx-GO_SCZ_FB-Unnamed_38
Genes (141): ACTR5, ADORA2A, AHSA1, AKT3, AP3B2, APOBEC1, ASS1, ATCAY, ATP2B1, BBC3, BCL10, BCL11A, CACNA1A, CAMKV, CAPN3, CAPZA1, CD40, CLASP2, CLC, CLTC, CNOT2, CYLD, DAG1, DHPS, DNAI1, DNAJA3, DPH2, DSTYK, EIF5, ELOVL1, EPAS1, ERLIN1, ERO1B, ERRFI1, ETF1, FBLL1, FGF10, FIG4, FOXO1, GALNT3, GJA4, GRAP2, H3-3A, HIPK2, HMGCR, IDO1, IHH, ISCA2, JAK2, KCNA10, KCNB1, KCNC2, KCNMA1, KIRREL3, LCK, LGSN, LRP2, LRP4, LSM14A, LSM3, MAPK3, MAPRE3, MEF2C, MKKS, MYH15, MYO15A, MYO1G, NCBP2, NDUFA8, NECTIN1, NEFH, NFKB2, NOP53, NPHS2, NRIP1, NUTF2, PARD3, PCDHB3, PDCD6IP, PDIA6, PEMT, PEX5, PHF2, PIK3CG, PIN1, PITPNM1, PLCL1, POLE2, POLR2G, PPM1M, PPP1R9A, PPP3CA, PPRC1, PRKD1, PTPN6, QKI, RAB29, RAD9B, RBBP6, RERE, RIPK2, RNASEL, RNF168, ROBO1, RPL23, RTRAF, RUVBL1, SEMG2, SENP1, SEPTIN9, SKIC3, SLC8A3, SLC9A1, SMO, SNAPIN, SP1, SS18, STEAP3, STX17, STX18, STX1A, SUFU, SYVN1, TAF1L, TBX5, THY1, TIPIN, TNFRSF1A, TNIP2, TNKS, TP53BP2, TRIB3, TRPM4, TRPM7, TTLL1, TTYH3, UGGT2, USP48, VRK1, WBP11, ZFP36L2

Column: NIHMS1554664-supplement-Sup_DataSet_4.xlsx-GO_SCZ_FB-Unnamed_39
Genes (138): ABCB6, ACSM2B, AJUBA, AMOTL2, ANP32E, ATP6V0A2, ATR, BBS4, C2CD5, CACNA1D, CASC3, CAVIN3, CBR4, CCL19, CDH22, CENPT, CHRD, CHRNA4, CINP, CLN5, CLSTN1, CLTA, CNOT7, CNOT8, CSF2RB, CSK, CTSD, DDC, DNAJC15, DPH6, EDEM2, EDN1, EPB41, EPHA2, EPHA4, EPHB1, ESR1, EXOC4, EXOSC3, EYA2, EZR, FGF22, FOXL2, FOXO1, GLRA1, GSK3B, H4C16, HCN4, HLTF, HMGB1, HNRNPC, HNRNPH1, HRH2, HSD17B1, HSPD1, IFNA21, IKBKB, INPP5D, JAG1, JPH3, KDELR1, KIF25, KIF3A, LMTK2, LRMDA, LSM1, MACROD1, MAP2K7, MAP3K1, MAP3K7, MDN1, MECOM, METAP2, METTL2A, MINDY4, MOB4, MPL, MTRR, MYO10, NAPRT, NETO1, NFU1, NIN, NME5, NME8, NOX4, NUCLEOLIN, OLFM4, P2RX2, PCDHB5, PCSK5, PDGFRB, PDPN, PF4, PKLR, PLEKHA8, PPARGC1B, PPM1F, PRIMPOL, PRKCSH, PSMA6, PSMA7, PTK2B, RANBP1, RHOA, RICTOR, RIF1, RIN3, SAXO6, SEC14L1, SEMG1, SGF29, SGIP1, SGK1, SLC34A1, SLC39A3, SRF, STK4, STX10, SYTL1, SYTL2, TAB1, TCAP, TEK, TGFBR2, TMEM17, TRAP1, TRIM24, TRPC4, TUBD1, UTP14C, VAC14, VAMP1, VAMP5, VCP, VPS11, YKT6, ZNF385B

Column: NIHMS1554664-supplement-Sup_DataSet_4.xlsx-GO_SCZ_FB-Unnamed_40
Genes (138): ADRA2A, ALOX12, ARFGAP1, ARID5A, B9D1, BBS2, BCHE, BCL2, BDKRB1, BTG2, C1QTNF2, CACNA1A, CACNA1B, CADM2, CALR, CASC3, CASP2, CCT6A, CDC25A, CDH12, CDK2, CDK5RAP1, CSNK1G2, CTC1, DCTN1, DDX20, DENND1A, DHODH, DHX9, DISC1, DMAP1, DMGDH, DNM1L, DRC9, DRD2, DYNLRB1, E2F1, EFL1, EFNA3, EGFR, EIF3E, EP300, EPAS1, ETFDH, EXOSC6, EZR, FER, FOXO3, GART, GATA4, GATAD2B, GOSR2, GPLD1, GRIK5, H2AJ, HAND2, HMGB2, HSPA2, HSPD1, HYAL2, IFNA6, IL7, IRF4, ITCH, ITPKC, JAM3, KCNA1, KCNAB1, KCNB1, KLC2, LLGL2, LRP1, MAPK1, MDM2, MEIOB, MOV10L1, MYLK2, NAGPA, NCOR2, NDST1, NPY, NSFL1C, NTRK3, NUMB, NUP88, OSBPL8, PCDHB6, PDGFRB, PER2, PHKG1, PIK3R2, PLCH1, PLEC, PLEKHA1, PLEKHB2, POR, PSEN1, PSMC5, PSME1, PTK2B, PUS1, RAB8B, RBBP8, RELN, RHBG, RNF11, RNF169, SALL1, SAMD4B, SF3B1, SFR1, SLA2, SLC39A1, SLC8A3, SLC8B1, SNAP25, SNAP47, SNF8, SNX8, SORBS1, SSH1, SYT14, SZT2, TMEM59, TNR, TNS4, TSNARE1, TSPAN15, TTPA, TULP1, TYR, UBASH3B, USP4, VAMP8, VPS35L, WRN, XPO5, XRN2
